Paper: PMC12599232
Gene lists read by software from the paper's tables and supplementary files (Rummagene). Names were converted to human gene symbols, whatever the organism studied; row order is not kept.

Column: cs-139-17-CS20256808-s002.docx-0-Gene
Genes (6): GAPDH, NPPB, NOX1, CYBB, IL6, NOX4
